Paper: PMC11759167
Source: Rummagene, which extracts columns of genes from supplementary tables. Genes are given as human symbols even where the study used another organism, and not in the table's order.

Column: biology-14-00072.nxml-Table_1-Gene
Genes (13): LAS1L, CSTB, ASCC2, PRKAR2A, APAF1, ALDH3A2, NFKBIA, IFNE, ADPGK, FBH1, PREP, AMIGO2, LARP6
